Source: Rummagene, which extracts columns of genes from supplementary tables. Genes are given as human symbols even where the study used another organism, and not in the table's order.

Genes (29): AKT1, ATF2, ATM, BCL2, CREB1, DUSP1, EGFR, ELK1, FGFR3, FOS, FOXO3, FRS2, GAB1, GADD45A, GRB2, JUN, MAP3K4, MAPK8, MAX, MDM2, MYC, PDK1, PPP2CA, PRRT2, PTEN, SIK1, TCEAL1, XYLT2, ZHX2
Column: fphys-09-00774.nxml--Gene
Caption: result; refer to Supplementary Dataset S5 for a Python script of Algorithm 1. Table **4**  Unique single attractors with p38 = 1 and GRB2 = 1 for various input combinations and mutation settingsAKTAP1ATF2ATMApoptosisBCL2CREBDUSP1EGFRELK1ERKFGFR3FOSFOXO3FRS2GAB1GADD45GRB2Growth_ArrestJNKJUNMAP3K1_3MAXMDM2MEK1_2MSKMTK1MYCPDK1PI3KPKCPLCGPPP2CAPTENProliferationRAFRASRSKSMADSOSSPRYTAK1TAOKTGFBRp14p21p38p53p70

Paper: PMC6060448
